Paper: PMC7384985
Source: Rummagene, which extracts columns of genes from supplementary tables. Genes are given as human symbols even where the study used another organism, and not in the table's order.

Column: 41379_2020_510_MOESM1_ESM.xlsx-Sheet1-Supplemental_Table_1_Genes_in_F1CDx_Panel
Caption: HIPAA waiver of authorization, was obtained from the Western Institutional Review Board (Protocol No. 20**1**)  Supplementary Table 1
Genes (17): ABL1, ALK, BARD1, CCND1, CEBPA, EPHA3, FGF23, GNA13, IRS2, MAP2K4, MTOR, NTRK1, NTRK2, PPP2R1A, ROS1, SRC, WT1

Column: 41379_2020_510_MOESM1_ESM.xlsx-Sheet1-Unnamed_1
Caption: HIPAA waiver of authorization, was obtained from the Western Institutional Review Board (Protocol No. 20**1**)  Supplementary Table 1
Genes (16): ACVR1B, AMER1, BCL2, CCND2, CHEK1, EPHB1, FGF3, GNAQ, JAK1, MAP3K1, MUTYH, NTRK2, NTRK3, PRDM1, RPTOR, STAG2

Column: 41379_2020_510_MOESM1_ESM.xlsx-Sheet1-Unnamed_2
Caption: HIPAA waiver of authorization, was obtained from the Western Institutional Review Board (Protocol No. 20**1**)  Supplementary Table 1
Genes (17): AKT1, BCL2L1, BCR, CCND3, CHEK2, ERBB2, FGF4, GNAS, JAK2, MAPK1, MYC, NUTM1, P2RY8, PRKAR1A, SDHA, STAT3, XPO1

Column: 41379_2020_510_MOESM1_ESM.xlsx-Sheet1-Unnamed_3
Caption: HIPAA waiver of authorization, was obtained from the Western Institutional Review Board (Protocol No. 20**1**)  Supplementary Table 1
Genes (17): AKT2, BCL2L2, BRAF, CCNE1, CIC, ERBB3, FGF6, GRM3, JAK3, MCL1, MYCL, PALB2, PDGFRA, PRKCI, SDHB, STK11, ZNF217

Column: 41379_2020_510_MOESM1_ESM.xlsx-Sheet1-Unnamed_4
Caption: HIPAA waiver of authorization, was obtained from the Western Institutional Review Board (Protocol No. 20**1**)  Supplementary Table 1
Genes (16): AKT3, BCL6, BRCA1, CD22, CREBBP, ERBB4, FGFR1, GSK3B, JUN, MDM2, MYCN, PRKN, RAF1, SDHC, SUFU, ZNF703

Column: 41379_2020_510_MOESM1_ESM.xlsx-Sheet1-Unnamed_5
Caption: HIPAA waiver of authorization, was obtained from the Western Institutional Review Board (Protocol No. 20**1**)  Supplementary Table 1
Genes (16): ALK, BCOR, BRCA2, CD274, CRKL, ERG, FGFR2, H3-3A, KDM5A, MDM4, MYD88, PAX5, PTCH1, RARA, SDHD, SYK

Column: 41379_2020_510_MOESM1_ESM.xlsx-Sheet1-Unnamed_6
Caption: HIPAA waiver of authorization, was obtained from the Western Institutional Review Board (Protocol No. 20**1**)  Supplementary Table 1
Genes (16): AMER1, BCORL1, CD70, CSF1R, EGFR, ERRFI1, FGFR3, HDAC1, KDM5C, MED12, NF1, PBRM1, PTEN, RET, SETD2, TBX3

Column: 41379_2020_510_MOESM1_ESM.xlsx-Sheet1-Unnamed_7
Caption: HIPAA waiver of authorization, was obtained from the Western Institutional Review Board (Protocol No. 20**1**)  Supplementary Table 1
Genes (15): APC, BRAF, CD79A, CSF3R, ESR1, ETV4, FGFR4, HGF, KDM6A, MEF2B, NF2, PDCD1, PTPN11, ROS1, SF3B1

Column: 41379_2020_510_MOESM1_ESM.xlsx-Sheet1-Unnamed_8
Caption: HIPAA waiver of authorization, was obtained from the Western Institutional Review Board (Protocol No. 20**1**)  Supplementary Table 1
Genes (16): AR, BRCA1, CD79B, CTCF, ETV5, EZH2, FH, HNF1A, KDR, MEN1, NFE2L2, PDCD1LG2, PTPRO, SGK1, SLC34A2, TET2

Column: 41379_2020_510_MOESM1_ESM.xlsx-Sheet1-Unnamed_9
Caption: HIPAA waiver of authorization, was obtained from the Western Institutional Review Board (Protocol No. 20**1**)  Supplementary Table 1
Genes (16): AMER1, ARAF, BRCA2, CDC73, CTNNA1, ETV6, FLCN, HRAS, KEAP1, MET, NFKBIA, PDGFRA, QKI, SMAD2, TERT, TGFBR2

Column: 41379_2020_510_MOESM1_ESM.xlsx-Sheet1-Unnamed_10
Caption: HIPAA waiver of authorization, was obtained from the Western Institutional Review Board (Protocol No. 20**1**)  Supplementary Table 1
Genes (16): ARFRP1, BRD4, CDH1, CTNNB1, EWSR1, FLT1, HSD3B1, KEL, MITF, NKX2-1, PDGFRB, RAC1, SMAD4, TENT5C, TMPRSS2, TNFAIP3

Column: 41379_2020_510_MOESM1_ESM.xlsx-Sheet1-Unnamed_11
Caption: HIPAA waiver of authorization, was obtained from the Western Institutional Review Board (Protocol No. 20**1**)  Supplementary Table 1
Genes (15): ARID1A, BRIP1, CDK12, CUL3, FANCA, FGFR1, FLT3, ID3, KIT, MLH1, NOTCH1, PDK1, RAD21, SMARCA4, TNFRSF14

Column: 41379_2020_510_MOESM1_ESM.xlsx-Sheet1-Unnamed_12
Caption: HIPAA waiver of authorization, was obtained from the Western Institutional Review Board (Protocol No. 20**1**)  Supplementary Table 1
Genes (15): ASXL1, BTG1, CDK4, CXCR4, FANCC, FGFR2, FOXL2, IDH1, KLHL6, NOTCH2, NSD2, PIK3C2B, RAD51, SMARCB1, TP53

Column: 41379_2020_510_MOESM1_ESM.xlsx-Sheet1-Unnamed_13
Caption: HIPAA waiver of authorization, was obtained from the Western Institutional Review Board (Protocol No. 20**1**)  Supplementary Table 1
Genes (15): ATM, BTG2, CDK6, DAXX, FANCG, FGFR3, FUBP1, IDH2, KMT2A, MPL, NOTCH3, PIK3CA, RAF1, SMO, TSC1

Column: 41379_2020_510_MOESM1_ESM.xlsx-Sheet1-Unnamed_14
Caption: HIPAA waiver of authorization, was obtained from the Western Institutional Review Board (Protocol No. 20**1**)  Supplementary Table 1
Genes (15): ATR, BTK, CDK8, DDR2, FANCL, GABRA6, IGF1R, KIT, KMT2D, MRE11, NPM1, PIK3CB, RARA, SNCAIP, TSC2

Column: 41379_2020_510_MOESM1_ESM.xlsx-Sheet1-Unnamed_15
Caption: HIPAA waiver of authorization, was obtained from the Western Institutional Review Board (Protocol No. 20**1**)  Supplementary Table 1
Genes (15): ATRX, CDKN1A, DNMT3A, EMSY, FAS, GATA3, IKBKE, KMT2A, KRAS, MRE11, NRAS, PIK3R1, RB1, SOCS1, U2AF1

Column: 41379_2020_510_MOESM1_ESM.xlsx-Sheet1-Unnamed_16
Caption: HIPAA waiver of authorization, was obtained from the Western Institutional Review Board (Protocol No. 20**1**)  Supplementary Table 1
Genes (14): AURKA, CALR, CDKN1B, DOT1L, FBXW7, GATA4, IKZF1, LYN, MSH2, NSD2, PIM1, RBM10, SOX2, VEGFA

Column: 41379_2020_510_MOESM1_ESM.xlsx-Sheet1-Unnamed_17
Caption: HIPAA waiver of authorization, was obtained from the Western Institutional Review Board (Protocol No. 20**1**)  Supplementary Table 1
Genes (15): AURKB, CARD11, CDKN2A, EED, FGF10, GATA6, INPP4B, MAF, MSH3, MYB, NSD3, PMS2, RET, SOX9, VHL

Column: 41379_2020_510_MOESM1_ESM.xlsx-Sheet1-Unnamed_18
Caption: HIPAA waiver of authorization, was obtained from the Western Institutional Review Board (Protocol No. 20**1**)  Supplementary Table 1
Genes (15): AXL, CBFB, CDKN2B, EGFR, FGF14, GID4, IRF2, MAP2K1, MSH6, MYC, NSD2, NT5C2, POLD1, RICTOR, SPEN

Column: 41379_2020_510_MOESM1_ESM.xlsx-Sheet1-Unnamed_19
Caption: HIPAA waiver of authorization, was obtained from the Western Institutional Review Board (Protocol No. 20**1**)  Supplementary Table 1
Genes (15): BAP1, CBL, CDKN2C, EP300, FGF19, GNA11, IRF4, MAP2K2, MTAP, NOTCH2, NSD3, NTRK1, POLE, RNF43, SPOP
